Paper: PMC8757886
Source: Rummagene, which extracts columns of genes from supplementary tables. Genes are given as human symbols even where the study used another organism, and not in the table's order.

Column: pntd.0010101.s019.xlsx-Sheet1-ID
Caption: and 2 or above (requirement). Explaining of each policy of levels is provided in **S2 Table**  Levels of each policy.(XLSX)  Click here for additional data file
Genes (6): C7 C6 C2 C3 C4A C5
